Source: Rummagene, which extracts columns of genes from supplementary tables. Genes are given as human symbols even where the study used another organism, and not in the table's order.

Genes (5): TFCP2, CENPO, CAPN2, CDC27, CNN2
Column: dmso-15-2789.nxml--Gene_Symbol
Caption: differentially expressed between the ET2DN and T2DM group, of which 249 were upregulated and **3**  Downregulated of circRNAs in ET2DN Vs T2DM GroupCDC27BAGE2TCONS_00008208CNN2CAPN2TFCP2CENPO

Paper: PMC9473550
